Gene lists read by software from the paper's tables and supplementary files (Rummagene). Names were converted to human gene symbols, whatever the organism studied; row order is not kept.

Genes (13): GSDMD GSDMB TCHHL1 MOGAT3 AWAT1 AADACL3 GSDMA FABP9 DGAT2L6 AWAT2 GSDMC SLURP1 EDA2R
Column: 239_2023_10118_MOESM3_ESM.xlsx-Scaffolds-Unnamed_1; 239_2023_Article_10118.pdf-2-Unnamed_0
Caption: Supplementary file3 (XLSX 18 KB)

Paper: PMC10277264
